Paper: PMC5680559
Gene lists read by software from the paper's tables and supplementary files (Rummagene). Names were converted to human gene symbols, whatever the organism studied; row order is not kept.

Column: aging-09-2117-s006.xlsx-6a_GenesAssignedToFoxO-Unnamed_1
Caption: the Cox Model that will be discussed in detail: FoxO signalling. There 29 genes (**Table S6a**)
Genes (29): ATM CAT CDKN1A CDKN2B CREBBP CSNK1E EGF EGFR EP300 FOXO1 FOXO3 GRB2 IGF1R IL6 IL7R INS INSR IRS1 IRS2 MAPK14 MAPK8 MAPK9 PCK1 PIK3CA PIK3CB PIK3R1 PTEN SOD2 TGFB1
